Source: Rummagene, which extracts columns of genes from supplementary tables. Genes are given as human symbols even where the study used another organism, and not in the table's order.

Genes (10): VCAN, AURKB, BUB1B, FN1, MAD2L1, CCNB1, AURKA, CCNA2, CDK1, TOP2A
Column: fcell-08-620164.nxml--Degree; fcell-08-620164.nxml--MNC
Caption: topological analysis methods, and the top 10 ranked genes for each method were selected (**Table 1**)  Top 10 genes and their scores selected by Degree, MCC, EPC, MNC, and Closeness methodsFN1VCANCDK1AURKACCNB1NOTCH1AURKBCCNA2MKI67BRCA1

Genes (10): CCNA2, NCAPG, VCAN, BUB1B, CDK1, CDCA8, CCNB1, MAD2L1, KIF11, AURKB
Column: fcell-08-620164.nxml--MCC

Genes (10): CCNB1, MAD2L1, AURKB, CDC6, AURKA, VCAN, BUB1B, CDCA8, CDK1, TOP2A
Column: fcell-08-620164.nxml--EPC

Genes (10): FN1, AURKB, NOTCH1, CCNB1, CCNA2, MKI67, CDK1, VCAN, AURKA, BRCA1
Column: fcell-08-620164.nxml--Closeness

Paper: PMC7750425
